Gene lists read by software from the paper's tables and supplementary files (Rummagene). Names were converted to human gene symbols, whatever the organism studied; row order is not kept.

Genes (7): ATP7A FBN1 FBN2 FLNA SKI SLC2A10 TGFB1
Column: AJMG-191-37-s003.xlsx-S1_panel-Unnamed_2
Caption: imperfecta. The gene lists and analyzed patients in each panel are shown in Table **S1**  TABLE S1 The gene list of custom hereditary connective tissue disorder (HCTD) panels used in the current study  Click here for additional data file

Genes (11): ADAMTSL4 ATP7A FBN1 FBN2 FLNA MAT2A MFAP5 PRKG1 SKI SLC2A10 TGFB1
Column: AJMG-191-37-s003.xlsx-S1_panel-Unnamed_3

Genes (10): ADAMTSL4 ATP7A FBN1 FBN2 FLNA MFAP5 PRKG1 SKI SLC2A10 TGFB1
Column: AJMG-191-37-s003.xlsx-S1_panel-Unnamed_4

Paper: PMC10092364
